Paper: PMC7252464
Source: Rummagene, which extracts columns of genes from supplementary tables. Genes are given as human symbols even where the study used another organism, and not in the table's order.

Column: ijo-57-01-0197.nxml--Primers
Caption: and were expressed as 2-ΔΔCq (42). The sequences of the primers are presented in **Table I**  Sequences of the primers used for reverse transcription quantitative PCRU6ForwardReverseG6PDMMP1MMP2MMP7MMP9MMP10MMP13
Genes (7): MMP1 MMP9 MMP7 MMP10 G6PD MMP2 MMP13
